Gene lists read by software from the paper's tables and supplementary files (Rummagene). Names were converted to human gene symbols, whatever the organism studied; row order is not kept.

Genes (2125): A1CF, A2M, A2ML1, AADAC, AADAT, AAGAB, AAMDC, AASDH, AASDHPPT, ABCA1, ABCA13, ABCA5, ABCB1, ABCB11, ABCB4, ABCC4, ABCC9, ABCE1, ABHD12B, ABHD5, ABI3BP, ABL2, ABRAXAS1, ACAA2, ACACA, ACADL, ACADSB, ACAP2, ACAT1, ACAT2, ACBD5, ACE2, ACER3, ACIN1, ACO1, ACOD1, ACOT13, ACSL1, ACSL6, ACSM2B, ACSM3, ACSM4, ACSM6, ACTL6A, ACTR10, ACTR8, ACVR2A, ADAD1, ADAM12, ADAM2, ADAM23, ADAM28, ADAM32, ADAM7, ADAM9, ADAMDEC1, ADAMTS18, ADAMTS19, ADAMTS20, ADAMTS3, ADAMTS6, ADAMTS9, ADAT1, ADGRF4, ADGRF5, ADGRG2, ADGRG4, ADGRG6, ADGRG7, ADGRL2, ADGRL3, ADGRV1, ADH1A, ADH1C, ADH4, ADH7, ADIPOR1, ADIPOR2, ADK, ADPRM, AFDN, AFF2, AFF4, AFM, AGBL2, AGFG1, AGGF1, AGK, AGL, AGMO, AGO4, AGTPBP1, AGTR1, AHCTF1, AHI1, AHSA1, AIDA, AIFM1, AK5, AK6, AK7, AK9, AKAP10, AKAP11, AKAP13, AKAP4, AKAP5, AKAP6, AKNAD1, AKR1C4, AKR1D1, AKT3, ALAS1, ALCAM, ALDH18A1, ALDH1L2, ALDH6A1, ALDH9A1, ALG10B, ALG5, ALG6, ALG8, ALG9, ALKBH3, ALKBH8, ALMS1, ALPK1, ALS2, AMBN, AMMECR1L, AMN1, AMZ2, ANAPC1, ANAPC10, ANAPC7, ANGEL1, ANGEL2, ANGPT1, ANGPTL1, ANGPTL3, ANKHD1, ANKHD1-EIF4EBP3, ANKIB1, ANKRD1, ANKRD12, ANKRD17, ANKRD18A, ANKRD18B, ANKRD26, ANKRD28, ANKRD30A, ANKRD30B, ANKRD36B, ANKRD36C, ANKRD44, ANKRD45, ANKRD61, ANKRD62, ANKRD7, ANKS1B, ANKS4B, ANKUB1, ANKZF1, ANO10, ANO3, ANO4, ANTXR2, ANXA3, ANXA7, AOAH, AOX1, AP1AR, AP1G1, AP3B1, AP3M1, AP3M2, AP4E1, AP4S1, APLF, APOBEC1, APOBR, APOL1, APOL3, APOL5, APOOL, APPBP2, AQR, ARAP2, AREL1, ARFGEF1, ARG2, ARGFX, ARHGAP10, ARHGAP11B, ARHGAP12, ARHGAP15, ARHGAP17, ARHGAP18, ARHGAP19, ARHGAP29, ARHGAP31, ARHGAP32, ARHGAP35, ARHGAP5, ARHGEF12, ARID2, ARID4A, ARID4B, ARIH1, ARL13A, ARL15, ARL17B, ARL4A, ARL5A, ARL6, ARL6IP1, ARL8B, ARL9, ARMC1, ARMC10, ARMC8, ARMCX2, ARMH3, ARMH4, ARPC3, ARPP21, ARRDC3, ARSH, ARSK, ART3, ARV1, ASAH1, ASAH2, ASAH2B, ASB11, ASCC1, ASF1A, ASH1L, ASH2L, ASNS, ASPA, ASPH, ASPM, ATAD2, ATAD2B, ATE1, ATF1, ATF2, ATF7, ATF7-NPFF, ATG12, ATG16L1, ATG2B, ATG4A, ATG5, ATG7, ATIC, ATL2, ATM, ATOSA, ATP10D, ATP11B, ATP13A3, ATP13A4, ATP23, ATP2B1, ATP2C1, ATP5PF, ATP6V0A1, ATP6V0A2, ATP6V1A, ATP6V1C1, ATP8A1, ATP8B1, ATP8B4, ATPAF1, ATR, ATRIP, ATRN, ATRNL1, ATRX, ATXN7, AURKA, AVL9, AXDND1, AZI2, B3GALT2, B3GALT9, B4GALT4, BAG2, BAG5, BARD1, BAZ1A, BAZ2A, BAZ2B, BBOF1, BBOX1, BBS12, BBS5, BBS7, BBX, BCAP29, BCAS2, BCAT1, BCKDHB, BCL10, BCL2L14, BCO2, BDH2, BEND2, BEND6, BEND7, BEST3, BEX3, BICC1, BIN2, BIRC3, BIRC6, BIVM, BLMH, BMAL2, BMI1, BMP15, BMP2K, BMPR1A, BMPR1B, BMPR2, BMS1, BMX, BORA, BPIFC, BRAF, BRCA1, BRD10, BRD7, BRD8, BRS3, BRWD1, BSPH1, BTBD10, BTBD7, BTF3, BTK, BTN3A1, BTN3A3, BTNL2, BTNL3, BUB1B, BZW1, C11orf65, C12orf42, C12orf60, C14orf39, C17orf75, C17orf78, C18orf54, C18orf63, C19orf44, C1GALT1, C1GALT1C1, C1GALT1C1L, C1QTNF7, C1QTNF9, C1QTNF9B, C1orf105, C1orf146, C1orf174, C1orf185, C1orf87, C2CD3, C2CD5, C2orf66, C2orf76, C3AR1, C3orf38, C3orf49, C4orf17, C4orf33, C4orf51, C5, C5orf22, C5orf24, C5orf34, C5orf63, C6, C6orf163, C6orf52, C6orf58, C6orf62, C7, C8orf34, C8orf44-SGK3, C8orf88, C9, C9orf43, C9orf57, CA1, CA10, CAAP1, CAB39L, CABYR, CACNA2D1, CACNA2D3, CACNB2, CACNB4, CACYBP, CADPS2, CALCOCO2, CALCRL, CALD1, CALHM4, CAMLG, CAMSAP2, CAND1, CANX, CAPN7, CAPNS2, CAPRIN2, CAPS2, CASK, CASP4, CASP5, CASP8, CAT, CATSPERB, CATSPERE, CATSPERT, CBFA2T2, CBLB, CBLL1, CC2D2B, CCAR1, CCDC102B, CCDC110, CCDC112, CCDC126, CCDC138, CCDC14, CCDC141, CCDC144A, CCDC146, CCDC148, CCDC149, CCDC150, CCDC152, CCDC158, CCDC170, CCDC171, CCDC174, CCDC179, CCDC181, CCDC191, CCDC192, CCDC32, CCDC38, CCDC54, CCDC62, CCDC68, CCDC7, CCDC88A, CCDC90B, CCDC93, CCL23, CCL8, CCN6, CCNB1IP1, CCNB3, CCNDBP1, CCNE2, CCNH, CCNI, CCNJ, CCNL1, CCPG1, CCT3, CCT5, CCT6A, CCT6B, CCT8, CCZ1, CCZ1B, CD101, CD109, CD163, CD163L1, CD1E, CD2AP, CD300LD, CD38, CD3G, CD40LG, CD46, CD55, CD58, CD96, CDC123, CDC14A, CDC14C, CDC16, CDC25A, CDC25C, CDC42BPA, CDC5L, CDC7, CDC73, CDH10, CDH13, CDH17, CDH18, CDH19, CDH2, CDH26, CDH7, CDH8, CDK1, CDK13, CDK14, CDK15, CDK19, CDK5RAP2, CDK8, CDKL2, CDKL3, CDKL4, CDKL5, CDKN3, CDON, CDRT4, CDS1, CDY1, CDY1B, CEBPZ, CELF2, CEMIP2, CENPC, CENPE, CENPF, CENPL, CENPP, CENPU, CEP104, CEP170, CEP295, CEP350, CEP55, CEP57, CEP57L1, CEP63, CEP70, CEP76, CEP78, CEP83, CEP85, CEP85L, CEP97, CERT1, CFAP107, CFAP210, CFAP221, CFAP298-TCP10L, CFAP44, CFAP47, CFAP54, CFAP57, CFAP69, CFAP70, CFAP97, CFH, CFHR1, CFHR2, CFHR4, CFHR5, CFI, CFTR, CGGBP1, CGNL1, CGRRF1, CHAF1B, CHAMP1, CHD2, CHD8, CHD9, CHEK1, CHEK2, CHI3L2, CHM, CHML, CHMP2B, CHORDC1, CHPT1, CHRDL1, CHST9, CHUK, CILK1, CIP2A, CIROP, CIRSR, CKAP5, CLASP2, CLCA1, CLCA4, CLCC1, CLCN3, CLDN2, CLDN34, CLEC12A, CLEC12B, CLEC1A, CLEC2D, CLEC4A, CLEC6A, CLEC9A, CLHC1, CLIP1, CLIP4, CLK1, CLK4, CLMP, CLNS1A, CLOCK, CLRN1, CLRN3, CLTC, CLTRN, CLVS1, CLXN, CLYBL, CMC1, CMTR2, CMYA5, CNEP1R1, CNMD, CNOT1, CNOT10, CNOT6L, CNOT7, CNOT9, CNST, CNTD1, CNTLN, CNTN1, CNTN3, CNTN4, CNTN5, CNTN6, CNTNAP2, CNTNAP3, CNTNAP3B, CNTNAP3C, CNTNAP4, CNTNAP5, CNTRL, COBL, COG6, COIL, COL10A1, COL12A1, COL14A1, COL17A1, COL19A1, COL21A1, COL24A1, COL25A1, COL28A1, COL4A1, COL4A2, COL4A3, COL4A4, COL4A6, COL6A5, COL9A1, COLQ, COMMD10, COMMD2, COMMD3-BMI1, COMMD6, COPB2, COPG2, COPS3, COPS4, COPS8, COQ3, CORO1C, COX10, COX11, COX15, CP, CPA6, CPAP, CPD, CPED1, CPLX4, CPNE3, CPNE4, CPNE8, CPS1, CPSF3, CPSF6, CPSF7, CR1, CR2, CRB1, CREBL2, CREBRF, CRIPT, CRISP2, CRISPLD1, CRLF3, CRNKL1, CROT, CRPPA, CRY1, CRYBG1, CRYBG3, CRYZ, CRYZL2P-SEC16B, CSE1L, CSGALNACT1, CSN1S1, CSNK1G1, CSNK1G3, CSNK2A2, CSNK2A2IP, CSTF1, CSTF2, CSTF2T, CSTF3, CT45A1, CT45A10, CT45A2, CT45A3, CT45A5, CT45A6, CT45A7, CT45A8, CT45A9, CTAGE1, CTAGE15, CTAGE4, CTAGE6, CTAGE8, CTAGE9, CTBS, CTCFL, CTNNA3, CTNNAL1, CTNND1, CTPS1, CTPS2, CTR9, CTSS, CTSV, CTTNBP2, CTTNBP2NL, CUL2, CUL4B, CUTC, CWC15, CWC25, CWC27, CWF19L2, CWH43, CXADR, CXorf38, CXorf58, CYP2C18, CYP2C19, CYP2C8, CYP2C9, CYP2R1, CYP39A1, CYP3A4, CYP3A43, CYP3A5, CYP3A7, CYP3A7-CYP3A51P, CYP51A1, CYP7A1, CYP7B1, DACH1, DACH2, DAO, DAOA, DARS2, DAW1, DAZ1, DAZ2, DAZ3, DAZ4, DAZL, DBF4, DBF4B, DBT, DCAF1, DCAF10, DCAF17, DCAF8L1, DCAF8L2, DCBLD2, DCD, DCDC1, DCDC2, DCHS2, DCK, DCLRE1A, DCP1A, DCP1B, DCP2, DCPH1, DCSTAMP, DCT, DCTD, DCUN1D1, DCUN1D4, DCUN1D5, DDHD1, DDI2, DDX1, DDX18, DDX20, DDX3X, DDX3Y, DDX42, DDX46, DDX50, DDX53, DDX55, DDX59, DDX60, DEFB112, DEFB130A, DEFB130B, DEFB131A, DEFB131B, DEFB134, DEK, DEMA1, DENND10, DENND2C, DENND5A, DENND6A, DENR, DEPDC4, DEPDC7, DERL1, DEUP1, DGKI, DGKK, DHRS7, DHRS9, DHTKD1, DHX15, DHX29, DHX32, DHX35, DHX36, DIAPH2, DICER1, DIMT1, DIPK1A, DIS3, DIS3L, DIS3L2, DLD, DLG1, DLGAP5, DLST, DMC1, DMD, DMTF1, DMXL2, DNAAF10, DNAAF11, DNAAF6, DNAH3, DNAH6, DNAJB11, DNAJB14, DNAJB4, DNAJB9, DNAJC1, DNAJC10, DNAJC13, DNAJC14, DNAJC15, DNAJC16, DNAJC18, DNAJC2, DNAJC21, DNAJC27, DNAJC28, DNAJC5B, DNAJC5G, DNM1L, DNMBP, DNTT, DNTTIP1, DOCK1, DOCK10, DOCK11, DOCK9, DOK5, DOK6, DONSON, DOP1A, DPH5, DPP4, DPRX, DPY19L1, DPY19L2, DPY19L3, DPY19L4, DPY30, DQX1, DR1, DRAM1, DRAM2, DRC8, DRC9, DSC2, DSG1, DSG3, DSN1, DST, DSTN, DTD2, DTHD1, DTL, DTWD1, DUS4L, DUS4L-BCAP29, DUSP11, DUXA, DUXB, DYM, DYNC1I2, DYNC1LI1, DYNC1LI2, DYNC2H1, DYNC2LI1, DYNLT5, DYRK1A, DYRK3, DYTN, DZANK1, DZIP3, E2F3, E2F5, E2F6, EAF2, EBLN2, ECHDC1, ECI2, ECT2, ECT2L, EDEM1, EDEM3, EDIL3, EDRF1, EED, EEF1AKMT1, EEIG2, EFCAB13, EFCAB14, EFCAB3, EFCAB5, EFCAB6, EFEMP1, EFHB, EFHC1, EFL1, EFNB2, EFR3A, EGF, EGFL6, EHBP1, EHHADH, EI24, EIF2AK1, EIF2AK2, EIF2AK3, EIF2B3, EIF2B4, EIF2S3, EIF2S3B, EIF3E, EIF3M, EIF4ENIF1, EIF4H, ELAC1, ELAPOR2, ELF1, ELF5, ELL2, ELL3, ELMOD3, ELOVL5, ELP1, ELP4, ELSPBP1, EME1, EML1, EMSY, ENAM, ENKUR, ENPP1, ENPP4, ENSA, ENTPD5, ENTPD7, EP300, EPB41, EPB41L4A, EPB41L5, EPC1, EPG5, EPGN, EPHA6, EPHX4, EPPIN, EPRS1, EPS15, EQTN, ERAP2, ERC1, ERC2, ERCC4, ERCC6, ERCC6L, ERCC6L2, ERCC8, ERI2, ERICH2, ERICH3, ERLIN1, ERMARD, ERP27, ERV3-1, ERV3-1-ZNF117, ERVMER34-1, ERVV-2, ESCO2, ESD, ESRP1, ESRRG, ETF1, ETFA, ETFBKMT, ETFRF1, ETNPPL, EVI2A, EVI5, EXD1, EXD2, EXO5, EXOC1L, EXOC5, EXOC6, EXOC6B, EXOSC3, EXPH5, EYA3, EYS, EZH2, F11, F13A1, F13B, F2RL1, F5, F8, FAAP24, FAF2, FAM111A, FAM111B, FAM114A1, FAM114A2, FAM135A, FAM13A, FAM13C, FAM149A, FAM161A, FAM162A, FAM169A, FAM177B, FAM184A, FAM186A, FAM193A, FAM209B, FAM216A, FAM221A, FAM228A, FAM237B, FAM240A, FAM3B, FAM76B, FAM91A1, FAM9B, FANCA, FANCB, FANCC, FANCL, FANK1, FAP, FAR1, FARSB, FAS, FASTKD1, FASTKD3, FASTKD5, FAT1, FAT3, FAT4, FBXL13, FBXL20, FBXL4, FBXL5, FBXO11, FBXO15, FBXO3, FBXO4, FBXO43, FBXO5, FBXO7, FBXW2, FBXW7, FCER1A, FCGR3A, FCHO2, FCHSD2, FCRL2, FCRL5, FDXACB1, FECH, FEM1C, FER, FERMT1, FERMT2, FETUB, FGA, FGD4, FGD6, FGFR2, FGG, FGGY, FH, FHIT, FIG4, FIGN, FILIP1, FILIP1L, FIP1L1, FKBP14, FKBP15, FKBP5, FKBPL, FLG2, FLRT3, FLT1, FLT3, FMNL2, FMO2, FMO4, FMR1, FNBP1L, FNBP4, FNDC3A, FNDC7, FOCAD, FOXJ3, FOXN2, FOXP1, FOXP2, FOXR2, FPGT-TNNI3K, FRA10AC1, FREM2, FREM3, FRG1, FRK, FRMPD2, FRRS1, FRS2, FRY, FRYL, FSAF1, FSCB, FSD1L, FSD2, FSIP1, FSIP2, FTCDNL1, FUBP1, FXR1, FYB2, FYTTD1, FZD6, G3BP1, GAB1, GAB3, GABPA, GABRA1, GABRA2, GABRG2, GABRR3, GADL1, GALNT1, GALNT13, GALNT4, GALNT5, GALNT7, GALNT8, GALNTL5, GAN, GANC, GAP43, GAPVD1, GARIN2, GARS1, GART, GAS2, GATM, GBE1, GBP7, GC, GCC2, GCFC2, GCLC, GCM1, GCM2, GCNT2, GCNT4, GCSAM, GDAP1, GDAP2, GDNF, GDPD1, GDPD4, GEMIN5, GEMIN6, GEN1, GFM2, GFPT1, GFRAL, GGH, GHITM, GHR, GIGYF2, GIMAP2, GIN1, GINS1, GIPC2, GIT2, GJB7, GJE1, GKAP1, GLCE, GLDN, GLMN, GLRB, GLRX2, GLT1D1, GLT8D1, GLYAT, GLYATL2, GMCL1, GML, GMNC, GMNN, GNAI3, GNGT2, GNPDA2, GNPTAB, GNRHR, GOLGA1, GOLGA4, GOLGA5, GOLGB1, GOLIM4, GON4L, GORAB, GPAM, GPANK1, GPATCH2L, GPATCH8, GPBP1, GPC3, GPCPD1, GPD2, GPHN, GPHRA, GPHRB, GPN1, GPN3, GPR107, GPR137C, GPR156, GPR18, GPR180, GPR183, GPR34, GPR52, GPR63, GPR65, GPR82, GPR85, GPR87, GPRC6A, GPRIN3, GPSM2, GPX8, GRAMD1C, GRAMD2B, GRB14, GRIA2, GRIA4, GRID2, GRIP1, GRK3, GRK4, GSAP, GSDME, GSK3B, GSKIP, GTF2A1, GTF2E1, GTF2F2, GTF2H1, GTF2H2, GTF2H2C, GTF2H2C_2, GTF2H3, GTF2I, GTF2IRD2, GUCY1A2, GUCY1B1, GULP1, GXYLT1, GYG1, GYPA, GYS2, HACD2, HACD4, HADHA, HAO1, HAPLN1, HAS2, HAUS1, HAUS3, HAUS4, HAUS6, HAVCR1, HAVCR2, HBE1, HBS1L, HCFC2, HDAC2, HDAC9, HDDC2, HDIP1, HDX, HEATR5A, HEATR6, HECTD1, HECTD4, HECW2, HELB, HELQ, HENMT1, HEPACAM2, HEPHL1, HERC1, HERC3, HERC5, HERPUD2, HESX1, HGD, HGF, HHIP, HHLA1, HIBADH, HIBCH, HIF1A, HIGD1C, HINT3, HIPK1, HIPK3, HIVEP1, HIVEP2, HLA-DMA, HLA-DQA2, HMBOX1, HMCN1, HMGCLL1, HMGCR, HMGN4, HMGXB4, HNF4G, HNRNPA2B1, HNRNPH1, HNRNPH3, HNRNPR, HNRNPU, HOMER1, HOMEZ, HOOK3, HORMAD1, HORMAD2, HPF1, HPGD, HPGDS, HPS5, HPSE, HRH4, HROB, HS2ST1, HSD11B1, HSD17B13, HSD17B2, HSD17B4, HSDL1, HSDL2, HSFY1, HSFY2, HSPA13, HSPA14, HSPA4, HSPBAP1, HSPE1-MOB4, HSPH1, HTR1F, HTT, HYAL4, HYCC2, HYKK, IARS1, IARS2, IBSP, IBTK, ICA1, ICA1L, ICE1, ICE2, IDE, IDI1, IFI44, IFI44L, IFIH1, IFIT1, IFIT2, IFIT3, IFNA10, IFNA14, IFNA16, IFNA17, IFNA2, IFNA21, IFNA4, IFNA5, IFNA7, IFNA8, IFNAR1, IFNB1, IFNGR1, IFNGR2, IFNW1, IFRD1, IFT38, IFT46, IFT74, IFT81, IFTAP, IGBP1, IGF2BP2, IGSF10, IGSF6, IHO1, IKZF3, IKZF5, IL12RB2, IL13RA1, IL13RA2, IL18, IL18RAP, IL1R1, IL1RAPL1, IL1RAPL2, IL2, IL20RA, IL21, IL22RA2, IL23R, IL33R, IL6ST, IL7R, ILF2, IMMP1L, IMMT, INIP, INO80D, INPP1, INPP5B, INPP5F, INSIG2, INTS10, INTS13, INTS14, INTS6L, INTU, INVS, IPCEF1, IPMK, IPO5, IPO7, IPO8, IQCB1, IQCH, IQCJ, IQCM, IQGAP2, IQUB, IRAG2, IREB2, IRS4, ISCA1, IST1, ISY1-RAB43, ITFG1, ITGA1, ITGA10, ITGA2, ITGA6, ITGA8, ITGB1, ITGB6, ITM2B, ITPR2, ITPRID2, ITSN1, ITSN2, JADE3, JAK2, JAKMIP2, JCAD, JHY, JKAMP, KANSL1, KANSL1L, KAT14, KAT2B, KAT6A, KAT6B, KATNAL1, KATNAL2, KATNBL1, KBTBD12, KBTBD2, KBTBD3, KCMF1, KCNH8, KCNJ16, KCNT2, KCTD16, KCTD20, KCTD3, KCTD9, KDM1A, KDM3A, KDM4C, KDM5A, KDM6A, KDM7A, KHDC4, KHDRBS3, KIAA0232, KIAA0586, KIAA0825, KIAA1328, KIAA1586, KIAA1958, KIDINS220, KIF13A, KIF13B, KIF14, KIF15, KIF23, KIF24, KIF27, KIF3A, KIF4A, KIF4B, KIF6, KIFAP3, KIN, KIR2DL1, KIR2DL2, KIR2DL3, KIR2DL4, KIR2DL5A, KIR2DL5B, KIR3DL1, KIR3DS1, KIT, KLF10, KLF12, KLF3, KLF5, KLF8, KLHDC10, KLHL1, KLHL11, KLHL20, KLHL24, KLHL27, KLHL32, KLHL41, KLHL5, KLHL7, KLHL8, KLHL9, KLKB1, KLRB1, KLRC1, KLRC2, KLRC3, KLRC4, KMO, KMT2C, KNG1, KNL1, KNTC1, KPNA1, KPNA2, KPNA4, KPNA5, KPNB1, KRABD2, KRIT1, KRT27, KRTAP27-1, KTN1, KYAT3, KYNU, L1TD1, L3MBTL3, L3MBTL4, LACC1, LACTB2, LAMA1, LAMB4, LAMC2, LAMP2, LANCL1, LARP4B, LARP7, LAX1, LAYN, LCA5, LCOR, LCORL, LCP1, LCP2, LDHB, LEF1, LEKR1, LEMD1, LEMD3, LEO1, LEPR, LEPROTL1, LGI1, LGR4, LGSN, LIMA1, LIMCH1, LIN9, LIPA, LIPF, LIPM, LIPT1, LMAN1, LMBR1, LMBRD1, LMLN, LMO7, LNPEP, LNPK, LNX1, LNX2, LOC101929805, LOC102723532, LOC102723750, LOC102724813, LOC102724877, LOC105369591, LOC105375112, LOC105379561, LOC107984203, LOC107986860, LOC107986982, LOC107987269, LOC112267881, LOC112268260, LOC112268354, LOC112268355, LONP2, LPAR6, LPCAT2, LPGAT1, LPIN2, LPL, LRBA, LRCH1, LRCH3, LRGUK, LRIG2, LRIG3, LRIT2, LRP12, LRP2, LRP6, LRPPRC, LRRC1, LRRC27, LRRC34, LRRC37A, LRRC37A2, LRRC37A3, LRRC37B, LRRC39, LRRC42, LRRC63, LRRC69, LRRC7, LRRC8B, LRRCC1, LRRD1, LRRFIP2, LRRIQ1, LRRIQ3, LRTM3, LSG1, LSM5, LSM8, LSMEM1, LTA4H, LTBP1, LTN1, LTO1, LTV1, LUZP1, LVRN, LY86, LY9, LY96, LYAR, LYPD6B, LYPD8, LYPLA1, LYPLAL1, LYST, LZIC, MACC1, MACF1, MACO1, MACROD2, MAD2L1, MAGEB16, MAGEB5, MAGEC2, MAGED1, MAGEE2, MAGI2, MAK, MALRD1, MALT1, MAN1A2, MAN2A1, MANBA, MANSC4, MAOA, MAP1A, MAP2, MAP2K4, MAP2K5, MAP3K1, MAP3K19, MAP3K2, MAP3K20, MAP3K4, MAP3K5, MAP3K7, MAP3K8, MAP4K3, MAP7, MAP7D2, MAP9, MAPDA, MAPK10, MAPK8, MAPK9, MAPKAP1, MAPRE2, MARCHF10, MARCHF6, MARCHF8, MASTL, MAT2A, MAT2B, MATCAP2, MATN2, MBIP, MBL2, MBNL3, MBOAT2, MBTD1, MCEE, MCF2, MCFD2, MCM3AP, MCM4, MCM6, MCOLN3, MCPH1, MCTP1, MCTP2, MCTS1, MCU, MDC1, MDGA2, MDH1, MDM2, ME1, ME2, MECOM, MECR, MED1, MED12L, MED13, MED14, MED17, MED23, MED4, MED6, MED7, MED8, MEF2C, MEGF10, MEIKIN, MEIOC, MEMO1, MEP1A, MEP1B, MERTK, MET, METAP1D, METTL14, METTL15, METTL17, METTL23, METTL25, METTL2A, METTL8, MFF, MFSD1, MFSD6, MGA, MGAM, MGAM2, MGAT4A, MGAT4C, MGAT5, MGP, MIA2, MIER3, MILR1, MINDY3, MINDY4, MIPOL1, MIS18BP1, MISO1, MITD1, MKI67, MLH3, MLIP, MLLT10, MMADHC, MME, MMP1, MMP10, MMP16, MMP3, MMP7, MMP8, MNDA, MOAP1, MOB4, MOCS2, MOG, MON2, MORC4, MORF4L1, MORF4L2, MORN2, MOSPD1, MOV10L1, MOXD1, MPDZ, MPHOSPH8, MPHOSPH9, MPP4, MPPED2, MPZL3, MR1, MRAP2, MRC1, MRPL22, MRPL35, MRPL42, MRPL44, MRPL45, MRPS17, MRPS33, MRPS35, MRRF, MRS2, MS4A4A, MS4A5, MS4A6E, MSANTD4, MSH2, MSH6, MSTN, MTA3, MTDH, MTERF2, MTERF3, MTF1, MTF2, MTFMT, MTHFD2L, MTM1, MTMR1, MTMR10, MTMR12, MTMR3, MTMR4, MTMR6, MTMR7, MTMR8, MTMR9, MTNAP1, MTO1, MTPAP, MTPN, MTREX, MTRFR, MTTP, MTUS1, MTUS2, MTX3, MUC16, MUC19, MUC7, MUCL3, MXRA5, MYB, MYBPC1, MYCBP2, MYCT1, MYL12A, MYL12B, MYNN, MYO1D, MYO1E, MYO1H, MYO5A, MYO6, MYO9A, MYOM1, MYOT, MYOZ2, MYSM1, N4BP1, N4BP2L2, NAA15, NAA16, NAA35, NAA50, NAALAD2, NAALADL2, NAB1, NABP1, NADK2, NAE1, NAF1, NALCN, NAMPT, NANOG, NANOGNB, NANOGP8, NAPB, NAPG, NAT1, NAV3, NAXD, NBAS, NBEA, NBEAL1, NBPF11, NBPF19, NBPF4, NBPF6, NBR1, NCAPG, NCBP3, NCK1, NCKAP1L, NCOA1, NCOA2, NCOA3, NCOA4, NCOA7, NCOR1, NCR2, NDC1, NDC80, NDFIP2, NDRG2, NDST3, NDST4, NDUFAF2, NDUFAF4, NDUFAF6, NDUFAF7, NDUFB3, NDUFS1, NDUFV3, NECAB1, NECTIN3, NEDD1, NEDD4, NEIL3, NEK10, NEK11, NEK4, NEK5, NELL1, NELL2, NEMF, NEMP2, NEO1, NETO1, NEUROD4, NEXMIF, NEXN, NF1, NFATC3, NFE2L3, NFIB, NFKB1, NFKBIZ, NFYB, NFYC, NGLY1, NHLRC2, NHS, NIBAN1, NIFK, NIPAL1, NIPSNAP3A, NKIRAS1, NKRF, NKTR, NLGN1, NLK, NLN, NLRP11, NLRP14, NLRP5, NLRP9, NMD3, NME6, NMI, NMS, NMT2, NOC3L, NOL10, NOL11, NOL4, NOL9, NOLC1, NOX4, NPEPPS, NPHP1, NPIPB12, NPIPB13, NPIPB2, NPIPB3, NPIPB4, NPIPB5, NPS, NPY1R, NQO1, NR1H4, NR2C1, NR3C1, NR3C2, NRP1, NRSN1, NTMT2, PIERCE2, POPDC1, QTMAN, RIGI, RIMOC1, RMP64, SACK1B, SIRAL1, SLC71A1, SPATA31G1, SPATA31H1, SPMIP4, TOP6BL, TSLIG3A, ZBED11
Column: 10709_2022_155_MOESM2_ESM.csv--row
Caption: Supplementary file2 (CSV 268 kb) Additional File S2. The human genes with CUB similar to that of NS1 gene. The Pearson correlation between NS1 gene and human genes was calculated based on the RSCU values. Genes showing a correlation of |r|>0.5 and p<0.05 were considered as belonging to the human genes with CUB similar to that of NS1 gene based on RSCU

Paper: PMC8992787
